Paper: PMC12211183
Gene lists read by software from the paper's tables and supplementary files (Rummagene). Names were converted to human gene symbols, whatever the organism studied; row order is not kept.

Column: 12885_2025_Article_14487.nxml-Table_2-Genes
Genes (22): BCOR BRAF BRCA2 CTNNB1 EGFR ERBB2 ERBB3 FBXW7 FGFR1 HRAS IDH1 KIT KRAS MAP2K1 NRAS PIK3CA POLE PTEN ROS1 SMAD4 TERT TP53
